Source: Rummagene, which extracts columns of genes from supplementary tables. Genes are given as human symbols even where the study used another organism, and not in the table's order.

Genes (66): PFKFB1, PDHA1, GPI, ADH4, PFKFB2, PFKP, PFKFB4, PGAM1, LDHAL6A, ALDOA, PGM1, PCK1, LDHAL6B, GCK, PFKL, LDHA, LDHB, HK3, ALDH3B2, PANK1, PFKFB3, ADH6, ALDH3A1, ENO3, ALDH1B1, ALDH2, HKDC1, ENO2, TPI1, ACSS2, G6PC1, ALDH7A1, PGAM4, ADH5, PGK2, PDHA2, GAPDHS, PFKM, PDHB, SLC2A2, ADH1B, PGM2, HK2, GALM, HK1, PGK1, ADH1A, FBP1, ADH1C, ENO1, G6PC2, LDHC, DLAT, ALDH1A3, GAPDH, ALDH3A2, PGAM2, PKLR, PKM, FBP2, BPGM, ALDOB, PCK2, AKR1A1, ALDOC, ALDH3B1
Column: main.nxml--GENE_symbols
Caption: is, ADH1C, ADH4, ALDH1A3, ALDOC, FBP1, PCK1, PFKFB1, and PFKFB3 show log2 fold >±1. (**Table1**)  Log 2-fold change of several glucose related genes in breast cancerACSS2ADH1AADH1BADH1CADH4ADH5ADH6AKR1A1ALDH1A3ALDH1B1ALDH2ALDH3A1ALDH3A2ALDH3B1ALDH3B2ALDH7A1ALDOAALDOBALDOCBPGMDLATENO1ENO2ENO3FBP1FBP2G6PC1G6PC2GALMGAPDHGAPDHSGCKGPIHK1HK2HK3HKDC1LDHALDHAL6ALDHAL6BLDHBLDHCPANK1PCK1PCK2PDHA1PDHA2PDHBPFKFB1PFKFB2PFKFB3PFKFB4PFKLPFKMPFKPPGAM1PGAM2PGAM4PGK1PGK2PGM1PGM2PKLRPKMSLC2A2TPI1

Paper: PMC10761912
